Gene lists read by software from the paper's tables and supplementary files (Rummagene). Names were converted to human gene symbols, whatever the organism studied; row order is not kept.

Genes (5): CCL17 CXCL10 CXCL5 IL6 TNF
Column: 11764_2022_1273_MOESM1_ESM.pdf-3-Cytokine
Caption: Serum was collected using standard procedure (Supplementary **S1**)  Supplementary file1 (PDF 89 KB)

Paper: PMC9643919
